Gene lists read by software from the paper's tables and supplementary files (Rummagene). Names were converted to human gene symbols, whatever the organism studied; row order is not kept.

Genes (719): EPHA2 SURF4 S1PR3 DPT GABRD GPHN FSIP1 KATNIP AR CABP4 PODNL1 RAB11FIP3 CARD14 NMNAT2 TNFRSF1B DUSP15 FAM174B HDAC6 SDK1 MBP ABCB6 ITGA3 LARP1 PRLR DERL3 ASIC3 DLX3 ZNF683 B3GNT3 CA12 STXBP2 CNTROB HEPACAM2 SEC14L2 FXR2 C19orf18 MYO5B CHI3L2 KLHDC7A FZD9 VPS16 NFKBIA COPS3 TSNAXIP1 TUBA4A SCCPDH ARRDC1 MSX2 SLC4A2 EMILIN2 JCHAIN RGS6 TCF19 TTC36 FAM13A BDKRB2 SH3GLB2 CORO1B RGL2 SYTL4 ZSWIM8 PAQR6 SCN3B ENTPD8 PLPPR3 PHKG2 AP1M2 MESP1 APCDD1L RELL2 RASGEF1C SCARB1 PCP2 ERBB2 SYT12 SLC30A2 C2orf68 INPP5J COL10A1 NMB ABCC12 DNAAF3 ANPEP WDR62 XBP1 CCDC157 SLC52A2 DHCR24 MGRN1 MAB21L4 RASL10A ZFYVE19 CAPN13 DUSP22 GPR146 MICALL2 DNAH2 TTC21A SPDEF RGS12 CLCN7 ADCY6 HOXC11 SOX12 SIX1 MMRN1 PREX1 ADAMTS12 ZNF768 OPTN AGTRAP CLSTN2 NEURL3 CEP104 GPR55 CIB3 SHISA4 CFAP92 EFHD1 TRIM3 NCALD ATP6AP1 DESI1 NUDC ARHGEF16 NDRG2 TMC6 RASAL1 ACSM1 MRPS9 LHFPL2 ARSA ICAM2 CPT1B ECE1 IRF4 ESPN IFT122 ISYNA1 PADI2 C1QL2 LMX1B SH2D4A CRIP1 TRIM54 GREB1 GGTA1 CX3CL1 TNNI2 SHB NKX2-5 DRC3 RANGAP1 UBE2H ARMC7 RAMP1 AFF3 TMEM184A RAB26 XPNPEP1 N4BP3 RNF208 DNAAF8 PHETA1 ELF5 FOXA1 ANO9 PRRT3 SLC52A1 SKIC2 MPDU1 CELF5 C19orf33 CAPN8 S100A14 MC1R FAXDC2 ERP27 SPINT2 ABCC3 PRKCD B3GNT8 CCDC24 PIGQ VPS9D1 UVSSA CYSRT1 AIF1L CCNJL TOPBP1 ZMYND10 SCARA3 NAPSA TMEM86A SEL1L3 ZAP70 GATAD2B DOC2A PGP ATP13A2 CACNG8 FCN2 BRICD5 ALDH4A1 BOK RPS12 ALOX15B MAP2K3 CNTFR NECTIN2 LCN12 PTPN6 MUC16 ZNF213 SERPINA5 STK40 CAPS ZBTB40 LCT CCDC183 PDZK1IP1 RNF112 SBK1 KCNN3 ACOX3 CTXN1 SAMD11 ADGRB1 CELSR1 ABCA7 CAMK2G PLEKHN1 SLC6A6 IFITM10 CUX1 NPY2R GATA3 SPATA33 GLIPR2 CORO2B DEGS2 ASIC1 BORCS8 SLC26A6 NAT1 CRYAB TMEM91 CCNO ARHGAP40 KCNN4 FBP1 ITPR1 CCDC61 AKR7A3 DACH1 RPS13 KANK4 TTC39A CAP2 RTN2 MASP2 DNASE1L2 G6PD CDK16 PVALB IFT140 GLG1 CHST1 MST1R CST6 ARHGAP33 ZNF552 ZNRF2 PLEKHG3 ARHGAP39 CD248 PROM2 COL9A2 WNK4 ETV6 CAB39L LOXL4 EEPD1 CROT NKX2-8 GUCY2D NRIP3 WNT7B AGAP2 TELO2 EVL NCCRP1 APEH PLXNB1 LAMB2 CAMK2N1 KNOP1 CCDC88C AKAP19 PHF8 SDSL MMP11 CCDC125 SFXN5 PTGES RHPN1 TRIM36 EMC6 MNMIP1 SLIT3 SFI1 COMP INHBA ZNF675 KIFC2 NINJ1 MREG BRF2 OAZ3 LTF FOLR1 PRR15 JSRP1 EPS8L1 MEGF9 CYP11A1 GAA DMPK ZNF444 ARSD SCGB3A1 F7 RNF167 STK11IP AKAP8L NGEF NUDT22 ANKRD24 SYT8 ADAMTS15 CIB1 CYBC1 KDM4B FXN ABCC11 EVA1B FOXI1 DTX2 SDC1 LRRC75B EFCAB12 ZNF441 AK8 EFCC1 FAM234B FAM110A DUSP4 STARD10 SEMA3F SUSD3 CD180 ADCYAP1R1 MYL3 ERBB3 CDC6 PAFAH1B3 PGCKA1 REEP6 CACNG1 CLMN TRIB3 ABCC8 SRC NADSYN1 ADAP1 CAMTA2 DNAAF1 MBOAT7 RSPO1 TAT STK32B FBXL19 CFAP73 SIRPA NPAS1 SHC2 SLC27A4 ARHGAP32 PAK4 CPA5 ADGRG3 PRICKLE4 AGR2 BCL11A TBC1D10A MICAL1 DVL3 YJEFN3 EBF4 NTF3 SLPI KCNK5 MZB1 LGR6 HID1 GATD1 GPC1 GET3 EPN3 FAM3D FGD3 LRRC23 OVOL1 PPP1R1A GAK AP1G2 RHOC GFUS GNMT CATSPER1 RABL6 ENDOG VTCN1 FARP2 TESMIN MISP FAAH ALDH3B2 ZDHHC24 ARHGAP17 ACADS FLNC KIT RAB36 C10orf90 AMH VWA1 SERTAD4 PKIB SYTL2 CDK5 CAMSAP3 SPATA20 HOXC13 FSTL4 AGR3 IGDCC3 TUBGCP6 SIDT1 SMARCAL1 TNFAIP3 VIPR2 MSI2 EDARADD PAX2 RDH13 NDOR1 TSPAN17 CACNG4 SLC7A4 LUZP2 RBP7 CLDN7 PLCD4 CALB2 CSDC2 KLF13 ABCA12 AQP5 C1QL1 PLAAT2 RTN4RL1 TRIM62 DRC10 CCL22 TTC39C ITIH4 VAV3 BCAM GPR39 CHD3 LPCAT3 SACK1H CASZ1 KCNJ11 EEF1A2 SSTR1 HDAC8 NHERF1 DYRK1B INPPL1 ZNF528 VPS18 FOXC1 KRT8 TLCD3A TTYH1 APOL4 UCP2 SH3RF3 HABP4 MED25 GSN RPS6KA1 CLPSL1 RHBDL1 SULT2B1 FAM43B CUL9 MATN4 RPS23 P2RY2 SLC38A1 RHBG TEKT5 GALNT1 GABBR1 ATP2C2 FGFR3 PLXNA4 HOXC10 TMEM158 PHB2 BRSK2 ZGLP1 ENG LRRFIP1 LRRC56 ACSF2 POMT2 ANKRD13D SPEF1 MXD4 HNRNPDL IRF3 E4F1 ERG ZNF513 SPMAP2 NUDT16L1 SHROOM1 TAFA5 BMP6 INPP4B CALY GPR137 IL15RA POLR3D CACFD1 TMEM63C KRT81 CD82 SLC4A3 GPR160 DNAJB1 CHRM1 PCSK1N ADGRB2 CAPG HROB BSPRY ERBB4 FAM3B MYB ALCAM KCNH2 RSPH1 COL4A5 SLC13A2 IGLL5 GABRP C9orf152 PARD6B CERS4 TMEM132A BIK MX2 CRLF1 ACADSB PIP5K1C CCL28 ANKS6 SLC67A1 FER1L5 MANF CEBPB TCF7L1 NLRC5 COL4A6 CORO7 PTPA ANGPTL4 RPL27 CRTC1 MAGED2 TRAK2 GPX2 NEK6 HLA-B SDF4 RNF183 HAPLN3 CTNND2 MEGF8 CPM RAPSN ARHGAP8 CAPN1 MUC1 WWC3 NKD2 PCSK4 SYT9 IKBKB KLF11 ASCL2 KIF5C RPS20 PIM1 RIIAD1 PGAP6 SCGB2B2 MICAL3 TMEM54 SERPINA11 NKAIN4 CACNA2D2 TRIM2 RABEP2 SLC9A5 CALML3 ANKRD30A NXPH4 ARF5 ZNF385A PEX16 BNIPL NECAB3 NPAS2 SLAMF9 CCDC159 IRF6 CACNB3 ATP6V0B CFAP119 HSD11B2 TSPAN5 PRODH GPR162 LMTK3 PSD4 NFIB COG2 TMEM79 AGRN C1orf159 FLT4 LRRC37A3 HADH LAMA5 PIGR HS6ST3 ABCD3 DENND6B SLC25A35 DYNC2I2 JADE3 TLCD3B BOC IPO5 LDLRAD4 ROGDI USP35 MMEL1 UCN ZNF467 FERMT3 BCAS4 SAMD14 SERPINA3 ITPRIPL1 GBF1 EFCAB6 LMNTD2 HGD ALKAL2 SLC34A2 FLAD1 KCNK15 TRPM4 ZNF703 STC2 S1PR2 CCDC88B KCNQ4 TFAP2B BATF PGR PLA2G4F TBC1D9 AFMID RAB11FIP4 PNPLA6 MORN3 DPP9 APOE MLPH ARFGEF3 SEMA4C SCUBE2 MYEOV AP2B1 MIF MEI1 CRACR2B HPD MAGI3 PHLDA1 UBE3C
Column: gb-2014-15-5-r71-S1.xlsx-Table_S7-Supplemental_Table_7_Differential_genes_in_normal_vs_early_neoplasias; gb-2014-15-5-r71-S1.xlsx-Table_S7-Unnamed_11

Genes (92): BCL11A CDH3 PIGR CX3CL1 SDC3 DEFB1 NFKBIA LAMC2 GRP OXTR MED28 SAA2 KIF6 F2RL2 AJAP1 NKX2-8 DNAJB1 KRT15 PXN ALDH3B2 TBX3 CSF3 ADGRG1 IL2RG KRT5 CXCL2 IKZF1 SLC34A2 CDKN2A ADGRD2 PADI2 CPAMD8 USP2 MZB1 RUNX3 HADH RFLNA KLHDC7B IGLL5 RPS8 SNCB PCSK1N TNN E2F4 JCHAIN CD27 TTYH1 FA2H SLC7A3 TNFAIP3 MT2A KLK7 HLA-DOA TM4SF1 APOE FBLIM1 KCNC3 LOXL4 PDP2 NRG2 CRHR1 FAM13A DBI SFRP1 RIC3 NCMAP PSD2 KLK8 CALB2 SOX10 GPC3 APOD FSD1 LBP DERL3 C1QA TMEM131L ARHGAP19 CEBPD NALF1 KCNMB1 GABRP WIF1 MACROH2A2 STAC2 LY6D PNPLA4 LYSMD4 PPM1N FABP7 LCN2 NSG1
Column: gb-2014-15-5-r71-S1.xlsx-Table_S9-Supplemental_Table_9_Differential_genes_in_early_neoplasias_with_1q_amplification_vs_wild_early_neoplasias

Genes (1140): RAB19 PLIN1 ALPK3 RTN2 ZFP69 ACTL7B BATF AMACR FERMT1 PIP ZNF474 POU5F1 KCNB2 GABRR1 CIDEC ACP4 CCDC24 KIAA1210 PFKFB1 PTK6 ANKRD53 IQCK SYN1 FBXO15 DNAJA4 KDM4B C16orf46 RGPD6 OXGR1 RFX2 CRIPTO3 DMGDH NRCAM ELAVL2 ZNF519 GSTCD NPAS1 EZR PTPRD LRCH2 CDS1 GABPB2 C3orf49 MYO5C PTGER2 RDH10 ARHGAP21 C12orf60 MEDAG ZNF615 MTCL3 WFDC5 ACOT1 FBP1 NT5DC1 PGAP4 KLHL40 RBM11 DCPH1 SMAD6 ADAMTSL1 FSHR CCDC141 ACTL7A SPR LIN7A ESPN CFAP276 CYP7A1 DBNDD1 OR2AK2 SCTR PKNOX2 SUB1 PRLR GRIK3 KDF1 RALGPS1 ATP7A LRRC34 NOL3 PREX2 SIDT1 AR PALM2AKAP2 DRD1 GUCA1B HSDL1 CPEB2 ILDR1 KIAA0825 RASEF DNAJC10 ANKRD30B MUSTN1 ANKRD33B ABCD3 MEGF9 PIGN SRCIN1 LDB3 NPR3 LUZP2 FOXC2 PXT1 PDE6B COL27A1 POTEG ALCAM ACAA1 SHROOM2 CDH12 PCP2 STPG2 CFAP46 AGBL2 KCNT1 COL2A1 RNASE8 ZNRF2 TAS1R1 CASZ1 MPL SLIT3 KANK4 KICS2 DTWD2 MMP23B RSPH1 ANKRD29 GSS FANK1 WDR38 SFRP2 HS3ST6 FNBP1L TRAM1L1 CLPSL1 NKD1 LMX1A LMX1B SUSD4 BECN1 SEMA3D DEFA3 GCNT4 LGI4 CMKLR2 MYL1 CNNM4 SULT1B1 HSPH1 MTA3 GSK3B FAM78B MYH7B PLGRKT DTNA BOLL TMEM45B GRTP1 ZYG11A MAPT IL20RA COL21A1 PCSK1N YIPF1 OR2M4 FMO5 CD2AP DYNLRB2 SEZ6L2 LPAR2 CEP43 OR3A1 H1-0 ACSM1 NCAM2 TACR1 OVOL1 HCRTR1 FRK PKHD1L1 TRIL QRFPR TMEM87B NBEA PXMP4 ABCD2 DLX3 SEPTIN4 SERHL2 SELENOI PREX1 TEX15 PHGR1 SEPSECS ADAMTSL4 CYP2C19 MCHR1 FYN PLEKHB2 GNE TNNT3 FLNC PYGL PTHLH PMP2 CKLF-CMTM1 ST3GAL5 CCDC185 MLPH SORT1 REPIN1 BLID SULT2B1 SH3GLB2 TENM2 CWH43 UBN2 AHR TMEM26 MARVELD2 S100A14 SRPX FRMD5 RUNX1 PRDM16 ATP2C2 PYY AFAP1L1 RHBDD2 ABCA12 SGCG H2AB2 EMP2 C10orf90 TGM4 TIAM1 SP9 SLC7A2 SDC4 MST1R SEZ6L AREG HAS1 ELOVL5 OR6C70 BUB3 KRTAP11-1 HMGCR IRX3 SLC35D4 NEK5 CIDEA CAB39L CMTR2 OR8S1 ZNF737 GLRA2 ATIC ZNF30 GFPT2 RAB11FIP4 HOXA2 BTN2A1 NEGR1 HDHD2 FASN CHST1 CYTH2 CLUL1 STAM2 TMEM254 CD22 NIT2 CYP4F11 SNX14 RALGAPB PBLD SOX5 SULT1C3 TBX19 SERPINI2 TAF4B TMEM86B DCT FBXL7 ABCC8 DUSP16 PPP2R2C LRP2 PRR16 PRR15L EHBP1 TMPRSS11E TTC39A DNAAF1 LGALS12 LYPD3 CDHR4 MAP7 ZBTB41 HACD3 HMGA2 PCSK4 SLC26A6 ANKRD1 SDCBP2 SLC38A1 AOC3 IGSF22 COX11 AZGP1 AHNAK2 HARBI1 RPS6KA6 DEFA4 SLC7A4 PPFIBP1 LLGL2 IFT22 SUOX ZNF24 NODAL DHCR24 DNM3 PIRT DLG3 CAMK2B SEC14L2 ARFIP2 CERS6 SLC1A6 PLAAT2 NOXRED1 TMEM252 ALDH3A1 HRH1 GRP SPATA20 NHERF1 TYRO3 EPCAM LRGUK ARFGEF3 GYS2 NR1H4 CFAP119 IYD KRT8 PRSS16 STH IL12RB2 PIH1D2 SP7 LNX2 KLHL30 FAT4 STXBP6 DNALI1 THAP6 PTX4 KHK TNXB RHNO1 TLL1 PTPRT FOXL1 DLG5 BCL2L1 DPP6 AP1G2 GML C14orf180 SCRG1 DUS4L KRABD5 RERG SLC1A1 VWA3B KIAA1958 ZNG1F SH3BP4 DNAH10 TLR9 ZNF343 ZMYND12 GDE1 RAB17 MOB1B PCDH9 GFRA3 KCTD3 MX2 DEFA1B HSBP1L1 PNLIPRP3 ZNF680 MNMIP1 ZBTB42 AP1M2 RAB44 ZNF536 SLC9D1 FSHB CIROZ GUF1 UBA6 PON2 IER3 GPRC5C FAM131C STARD9 KIFC3 SYT2 OR52D1 ALOX15B ACTC1 MFSD2A VAV3 OR11H12 TMEM63C DOP1B ANK2 TBX20 BIK TMEM62 GABRB2 ERG SNED1 C9orf152 LYPD6 IRAK4 SLFN12L SPANXA2 ERC2 MGP DMRT2 PRTN3 CKMT2 ARSD NUPR2 PROM2 SCN5A PADI6 GPR20 DUOX2 PKD2L2 ZNF169 NRIP1 CAMSAP3 TMEM79 SNTG2 C2orf15 PNMA3 PHKA1 PCDHA11 MYOM1 INSL6 ATP6V1G2 KCNJ12 ABHD11 DACH1 RAB11FIP1 TMEM25 NUP210L SMIM18 LYPLA1 CCL23 ABCC11 PGR TMEM37 MMRN1 GDAP1L1 TGIF2-RAB5IF NHLH2 ZNG1B PRXL2B MYO3A IRX6 TMC4 SDK2 SSC5D PAPPA2 RASL11B SHC3 SLC2A4 FAM89A PDE4C PGLYRP1 KLHL10 ERI2 GOLGA6L9 SLC17A1 SOX11 LCOR TSPAN18 ABCC12 CCDC82 YPEL2 YIPF6 LIG4 TTC8 CLPSL2 IDI1 BICC1 DACH2 NT5E ST8SIA1 TMEM132B SLC9C2 FGD5 SPRYD4 AFF3 MFSD6 CHSY3 RGS6 DNAI7 PGLYRP2 EFHD1 CHRNA4 SLC10A5 AIRE GOLGB1 CLDN18 DUSP4 EFR3B PSD4 CERS4 CCNG2 POF1B POU2AF2 CASQ2 OTUD6A PPM1H PAFAH2 OR52B4 TTC39C RANBP3L PROC FAM221A IFT46 TEX2 PIP4K2C THBS1 ZNF583 GJB7 GMNC KCNJ18 TOB1 PATZ1 PCDH12 KLB C5AR2 CHN2 KRT75 SLC19A3 SPINT1 EPHA3 ZNF185 TMOD2 DCDC1 PDE6H STYK1 OR2K2 FAM120C EPHA2 TULP4 CHRNA1 GYPB FZD10 NEBL FAM131A SLC25A21 CCDC74B HJV GCSAML CNTLN AMZ2 TCEAL3 SYTL5 ABCA8 ITIH5 AFMID MED23 FUT5 DISP2 HSPA12A SLC35E3 FAM174B POM121L2 SACS SCN3B ABHD12B FIGNL2 ELMOD2 MYO6 XKR4 HOXA4 KCNQ4 BCL2 PPAN-P2RY11 AFTPH TCERG1L IL31 SLC16A7 IGSF9 MRGPRX2 CHRDL1 PTX3 SLC24A4 RASGRF2 SLC36A3 NELL1 ERBB3 DLGAP1 NQO1 CRB3 ESR2 ZBTB8B KCTD19 ALDH4A1 THPO ANKRD13B MIA2 SLC8A3 NME5 SPRED2 ZC3H12B SYTL2 CEP152 MSI2 TNNT1 CPT1B ANKRD34C TRARG1 SLC5A2 KRT18 CYP26B1 SUPT20HL2 CNTNAP1 ISM2 FOXA1 RHPN1 PRRG2 GPR179 ASB18 C3 ARHGEF16 RBKS NEIL1 CDCP2 OR52L1 TRHDE MISP ADAMTS16 GPR150 SEL1L2 MYO5B ZNF606 RHOXF1 CDH22 TOM1L2 HOXD13 PUS10 FGF19 IGSF10 PICK1 SIAE AQP6 IAPP LRRC38 ABAT CRACR2A CDKL1 SORCS2 TUNAR CLPS LRRC70 SNX32 WDR31 ZSCAN16 MVK IQSEC2 KIAA0319L UBE3A NMNAT2 GREB1 SAXO2 EPB41L2 TMEM132C DZIP1L BRWD1 AAGAB SPINT3 BBS4 INHBA GPR12 GDPD1 DRD5 FYB2 ABI3BP LAMA4 PGK2 EMX2 SPMIP8 TRIM66 PALMD MORN2 GDF6 MYRIP PGBDF MCM9 LONRF2 MARVELD3 FAXC UGT2B28 ZNF155 ENPP5 TAS2R38 RGL3 OR52I1 WNT7B SPANXD FTO SELENOV CLDN7 WDR49 IQCH ZNF443 PIM1 BHLHE40 CYP8B1 LRBA COL4A5 ANGPTL5 MPZ CELSR1 DHRS2 STX1A SCG3 HGD FBXO36 ERBIN SLC22A5 ZNF438 CABP4 SYT16 TIA1 UTS2B RBP4 GLA FOXM1 ZNF501 SS18 MEAF6 ANGPT2 PKIB CACFD1 CARD14 ASIC4 ANO9 FAM227A ADIPOQ PATE1 ECSCR RAB6C GPR156 XBP1 DCP2 IGSF8 ETNK2 TOM1L1 GK5 ZNF396 DNAJB13 HRC ZNF20 RLN2 KLF1 FGFR4 PEX19 WBP1 FBXO39 USP54 TBC1D8 GRM7 IVD NECTIN4 WNT9B SLC25A34 VGLL1 ARHGAP8 PCK1 DRC4 HPX TMEM268 LEAP2 TSACC GJC2 ATP8B1 THNSL2 FILIP1 CCDC125 SERPINA5 SYNJ2BP DCLRE1C HIVEP1 LTBP1 IFT54 POLR3E KIF17 DNAJC12 CUBN RNASE7 RAB3C CPNE8 TCF21 POLI CTNND1 CYB561 GALNT7 BHLHE22 TWIST1 SGMS2 TTC36 SYNPO2 FAM81B ESRRG LYPD1 MPP7 TP53RK USP17L17 IQUB ITPRIPL1 NAXD USP1 SIGLEC16 CLNK ECE1 IQCE RMND1 CASD1 COL4A3 DDX53 PAGE5 SACK1H MORF4L2 TSGA10 EPS8L1 CLDN12 KIAA1549 ZNF341 ZNF786 KCNA6 VDR AQP7 ACAD8 KRT39 KLHL4 INTS6 PTCHD1 BTBD19 HDAC8 PRKAG3 BHMT2 C11orf16 SLC5A8 GRHL3 GKN1 TKTL2 EEF1A2 CLEC3B SPACDR SPATA17 BNIPL ACOT4 KRT77 GPD1 RBM47 TMEM132A PRKG2 GLIS3 NUAK1 CNMD SLC25A13 LYVE1 CCIN RNF14 SMIM14 TMEM184A C17orf78 GRIK1 GPR143 C1QTNF2 PLPP6 IMMT HMGCLL1 DCAF11 FSTL4 STRADB TMPRSS6 IRX5 LGR5 DGKD MREG MUC16 PSPH VSTM2L PRRT2 RSPH3 ZMYND10 LRRC3 C6 FRMD1 YIPF7 SPAG17 ACSL3 SLC60A1 COA3 LY6G6D SPDEF GNMT SLC4A5 PSEN1 KRTAP7-1 RAB27B STAB2 RAD1 TRIM54 VWA5B1 MAB21L4 NHSL2 CFAP53 ECM2 COXFA4L3 ASAH2 STARD10 HS6ST3 GPR61 CALB1 TGIF1 SAMD15 SLC25A27 JAG1 IL12A CASP6 VPREB1 CIMAP3 ALDH3B2 MAP9 EBF1 EEPD1 NECTIN2 CCDC170 SNTB1 LRRC8E TCF19 MIPOL1 HAS2 CYP4F22 ATOSA RXRG RBPMS2 SLC2A10 NLK FBLN1 FAM110C IGF2BP2 C18orf32 TESPA1 PRRT4 SERTM1 SEMA4B F11R NRM SHROOM3 LMOD3 PPM1N SLC25A17 SLC46A2 SEMA3A PIDD1 FBN2 PPP1R27 IFT70A COL5A3 ULK2 ACOX3 DIAPH2 MAT1A TFAP2B RAP1GAP2 GLYAT TNFAIP6 ESRP2 PDE3B SLX4IP ZFPM2 SLC22A24 PRR15 SNRPN VSTM5 RNF103 VGLL3 SOX21 SLC7A14 ZNF652 FAM47E RAB18 LDLRAD2 SMPDL3B SLC67A1 CFAP57 SLC25A35 EMILIN3 MPDU1 LRRC32 TACR2 EPHA5 ABHD1 TMTC4 EPB41L5 PTGES3L PWWP3B GOLT1A ABRA ADAM33 GGT1 HOXD3 PANK3 EFCAB12 GATA3 FBLL1 CDH1 ZNF486 ZNF385D IHO1 MYBPC3 TRAK2 GNL3L SRD5A3 CCNI2 DUSP10 AGR2 SC5D SMLR1 PBOV1 MAGED2 UGT3A2 ELAPOR1 IL26 MYH13 SLC6A2 TRAPPC14 C3orf70 TNFSF9 CAND2 CDYL2 PTGFR NHERF4 GSTZ1 SFXN5 LYPD6B WNT2B RGR WFDC6 POTEE BZW1 PROK1 INSL3 AK8 C19orf44 REEP5 MBOAT1 KLHL27 GRHL2 BCO2 MLLT11 PIEZO2 CCDC17 PARP11 FAAH WFDC2 CYP2F1 PNPLA1 PLOD2 ERVFRD-1 MSX2 OR51M1 CABIN1 MAPK8 SYNE3 PLEKHN1 RTP2 PRSS35 KLHDC7B ADAM23 ELF1 TMEM74B SLC39A11 RNF113B ARSG TSPAN11 FLRT2 UST MYCN MYZAP C1orf53 ITGA5 CACNA1F RASSF9 RHAG DDC POTEF SLC25A15 NOSTRIN UBE2H TBX1 LIX1 ADRB1 CILP IQSEC3 ERLIN2 FAM234B ARHGEF15 REEP6 SFTPA2 CPZ RNFT1 OR2S2 TAS2R41 PROX1 CFAP70 TMCC2 FAM169A C2CD4A CAPN13 ERBB2
Column: gb-2014-15-5-r71-S1.xlsx-Table_S15-Validation_RNA_seq_analysis

Paper: PMC4072957 (part 2 of 2)
